Paper: PMC12525178
Source: Rummagene, which extracts columns of genes from supplementary tables. Genes are given as human symbols even where the study used another organism, and not in the table's order.

Column: ijms-26-09554.nxml-Table_1-Target
Genes (9): IFIH1, RIGI, STING1, TLR2, TLR3, TLR4, TLR7, TLR8, TLR9
